Paper: PMC12455831
Source: Rummagene, which extracts columns of genes from supplementary tables. Genes are given as human symbols even where the study used another organism, and not in the table's order.

Column: 13059_2025_3780_MOESM2_ESM.xlsx-Table_S7-Unnamed_1; 13059_2025_3780_MOESM2_ESM.xlsx-Table_S8-Unnamed_1
Genes (9): CTCF ETS1 IRF1 IRF4 MYC REST RUNX1 SPI1 STAT1

Column: 13059_2025_3780_MOESM2_ESM.xlsx-Table_S13-Table_S13_Descriptions_and_related_literature_of_the_driver_TFs_identified_by_KEGNI
Genes (18): ATF5 EGR1 FOS FOSB HMGN3 HOPX JUN JUNB JUND MAFA NEUROD1 NFKBIA NFKBIZ NKX6-1 NUPR1 PCBP2 PEG3 SRSF3
